Gene lists read by software from the paper's tables and supplementary files (Rummagene). Names were converted to human gene symbols, whatever the organism studied; row order is not kept.

Genes (38): PER2, NIPAL2, DNAJB12, SH3KBP1, HEY2, E2F8, OR2S2, HDDC2, HTR1F, PSMD5, PCDHB1, LIME1, ZMIZ2, USE1, TRIM36, SRM, YTHDF3, FCF1, HSPA6, C6orf120, MTHFD1, CCS, PFN1, GPR21, RPA4, ASF1A, PGAP3, PPP1R3B, NELL2, ELAVL3, CCDC186, INSIG1, CCNP, ZNF142, CDHR5, VWA7, MICALL1, SSH3
Column: etm-17-05-4176.nxml--DEG
Caption: and |log2 fold-change| >2. All DEGs were ranked in ascending order of their P-values (**Table I**)  Gene list for progressive diabetic neuropathy (PDN)FER1L4TAS2R13SYN1KCNMB4SLC35E1PRXGIPC2RBM12BHACD1NAALAD2KLHL21TMX2HEBP2RFC2CCDC134MEPETRAPPC9TXNRD1CTDNEP1SH2D4AZNF512BTAGLN2C10orf76PIK3IP1C5orf30PKNOX1DNAJB2NCR2GALNT8IKZF3SENP5POMGNT2CALHM2ATP8B4GALNT10WIZFERPITPNAMYO3A

Genes (38): TMX2, TXNRD1, DNAJB2, FER, SYN1, RBM12B, NCR2, PIK3IP1, WIZ, TRAPPC9, HACD1, CCDC134, ARMH3, SH2D4A, PRX, NAALAD2, HEBP2, POMGNT2, SENP5, IKZF3, CTDNEP1, PITPNA, TAGLN2, TAS2R13, MEPE, GALNT8, PKNOX1, ATP8B4, GALNT10, KCNMB4, RFC2, CALHM2, MACIR, SLC35E1, GIPC2, KLHL21, ZNF512B, MYO3A
Column: etm-17-05-4176.nxml--DEG_1

Paper: PMC6468912
